Paper: PMC12747265
Source: Rummagene, which extracts columns of genes from supplementary tables. Genes are given as human symbols even where the study used another organism, and not in the table's order.

Column: media-4.xlsx-CUTRUN-heatmap-at-lost-desc-H4K-Unnamed_1
Genes (1826): A2ML1, AAK1, AASS, ABCA10, ABCA12, ABCA13, ABCA4, ABCC2, ABCC4, ABCD3, ABCG2, ABHD12, ABHD17B, ABHD17C, ABI3BP, ABL2, ACBD6, ACE2, ACKR3, ACOT13, ACOT9, ACP6, ACTBL2, ACVR1, ACVR1C, ACVR2A, ACY3, ACYP2, ADAM10, ADAM12, ADAM22, ADAM23, ADAMTS16, ADAMTS17, ADAMTS3, ADAMTS6, ADAMTSL1, ADD2, ADGRE2, ADGRF1, ADGRF4, ADGRG7, ADGRL2, ADGRV1, ADK, ADO, ADORA1, ADORA2B, ADTRP, AEBP2, AFAP1, AFF2, AGA, AGAP1, AGGF1, AGPS, AGR2, AHCTF1, AHCY, AHCYL1, AHI1, AIG1, AIM2, AK2, AK9, AKAP13, AKAP19, AKAP6, AKR1B1, AKR1B10, AKR1C2, ALCAM, ALDH1A1, ALDH1A2, ALDH1A3, ALDH1L1, ALDH1L2, ALDH3B2, ALDH7A1, ALG10B, ALPK1, ALPK2, ALPK3, AMIGO2, AMMECR1, AMN1, AMOTL1, AMOTL2, AMTN, ANAPC1, ANAPC10, ANAPC7, ANK1, ANKFY1, ANKRD13D, ANKRD22, ANKRD31, ANKRD44, ANLN, ANO1, ANPEP, ANXA4, ANXA8, AOAH, AOX1, AP4E1, APBB2, APIP, APOBEC3B, APOO, APPBP2, AREG, ARFIP1, ARHGAP21, ARHGAP25, ARHGAP26, ARHGAP32, ARHGAP39, ARHGAP42, ARHGAP5, ARHGDIB, ARHGEF18, ARHGEF28, ARHGEF37, ARHGEF6, ARID2, ARID5B, ARK2N, ARL14, ARL4A, ARMC1, ARMH4, ARNT2, ARSB, ARSJ, ART3, ARTN, ASAH1, ASTN2, ATAD2, ATE1, ATF7IP, ATG5, ATL2, ATP13A3, ATP1B3, ATP2B1, ATP2C1, ATP5MC3, ATP6V0A4, ATP6V1H, ATP9A, AUTS2, AVL9, B3GNT7, B4GALNT2, B4GALT5, BABAM2, BACH2, BANK1, BASP1, BBOX1, BBS10, BBS9, BCAR3, BCAS4, BCAT1, BCHE, BCKDHB, BCL2, BCL6, BEND6, BEST1, BEST3, BFSP1, BICC1, BIRC3, BLNK, BMAL1, BMP2, BMP4, BMPER, BNC1, BRD10, BRINP3, BRIP1, BTAF1, BTBD16, BTBD9, BTN3A2, C12orf42, C12orf60, C18orf54, C1GALT1, C1orf116, C4orf36, C6orf58, CAB39, CACNA1D, CACNB4, CACUL1, CADPS2, CAGE1, CALCR, CALCRL, CALD1, CALHM5, CALM1, CAMK2D, CAP2, CAPNS2, CAPZA2, CASD1, CASK, CASP4, CASQ2, CAST, CAT, CATSPERE, CAV1, CC2D2A, CCAR1, CCBE1, CCDC122, CCDC148, CCDC150, CCDC158, CCDC186, CCDC6, CCDC62, CCDC68, CCDC7, CCDC71, CCDC71L, CCDC80, CCDC87, CCDC91, CCL2, CCL20, CCL28, CCN2, CCN4, CCNY, CCR3, CCSER1, CCT8, CD101, CD163L1, CD200R1, CD2AP, CD36, CD55, CD86, CD93, CD96, CDC42BPA, CDC42BPB, CDC42EP3, CDC42SE2, CDC50A, CDC5L, CDCA7, CDH13, CDH18, CDH2, CDH26, CDH5, CDK1, CDK14, CDK15, CDK17, CDK5RAP2, CDK6, CDKAL1, CDKL1, CDKL3, CDKN2B, CDYL, CEBPG, CEBPZOS, CECR2, CENPF, CEP120, CEP128, CEP41, CEP63, CEP83, CERKL, CERS5, CERS6, CFAP144, CFAP263, CFAP43, CFAP44, CFAP45, CFAP53, CFAP54, CFAP58, CFAP70, CGNL1, CHCHD6, CHD2, CHD6, CHD9, CHFR, CHML, CHMP3, CHN1, CHODL, CHST7, CIPC, CITED4, CKAP2L, CLCA2, CLCA4, CLCN4, CLDN1, CLDN12, CLDND1, CLEC7A, CLIC4, CLIC5, CLK4, CLMN, CLN6, CMBL, CMSS1, CNBD2, CNGB1, CNIH3, CNTN1, CNTN5, COA1, COA6, COBLL1, COG3, COG6, COL21A1, COL26A1, COL4A2, COL4A6, COL5A2, COL8A1, COLEC11, COLGALT2, COMMD1, COMMD2, COP1, COPS8, COQ8A, COX15, COX17, CP, CPD, CPE, CPEB4, CPED1, CPM, CPSF6, CRADD, CREBL2, CREG2, CRISPLD1, CROCC, CRYL1, CSDE1, CSGALNACT1, CSMD3, CSNK2A1, CSTA, CTNNAL1, CTSD, CTSH, CTSS, CTSV, CTTNBP2, CUX1, CXCL10, CYP24A1, CYP26A1, CYP2B6, CYP2E1, CYP4X1, CYP51A1, CYP7B1, CYSLTR2, CYYR1, DACH1, DAP3, DBF4B, DCBLD1, DCBLD2, DCLK1, DDR2, DDX11, DDX17, DDX47, DDX59, DEK, DENND1B, DESI2, DET1, DGKD, DGKH, DHRS12, DHRS2, DHRS7, DHRS9, DHX15, DHX32, DHX35, DHX8, DIAPH1, DIAPH3, DIO2, DIP2B, DLG1, DMC1, DMD, DMXL2, DNAH14, DNAH5, DNAH7, DNAJB14, DNAJC1, DNAJC12, DNAJC15, DNAJC2, DNAJC3, DNAL1, DNER, DNM3, DOCK1, DOCK10, DOCK3, DOCK4, DOCK8, DOCK9, DOP1B, DORIP1, DPF3, DPH6, DPP4, DPYD, DRC8, DSC1, DSC3, DSCAM, DSG1, DSP, DST, DUSP10, DYRK1A, DYSF, ECHDC1, ECM2, ECT2L, EDARADD, EDN1, EEF1A1, EFEMP1, EFNB2, EGFR, EHBP1, EHF, EHMT1, EIF2AK3, EIF3F, EIF3M, EIF4A3, EIF4E, EIF5, EIF5A2, ELAC1, ELF1, ELFN2, ELK3, ELP1, EML6, ENKUR, ENOX1, ENPP1, EPB41L1, EPB41L2, EPHA3, EPHA5, EPHB1, EPS8, EPSTI1, ERCC6, ERG, ERI1, ERO1A, ERP27, ERVK3-1, ESD, ESR1, ETFBKMT, ETS2, EVA1A, EVI5, EVL, EXD3, EXO1, EXOC2, EXOC6, EXOC6B, EXOSC7, EXOSC9, EXTL3, EYA2, F3, F5, FAABTP, FABP5, FAIM, FAM110B, FAM117B, FAM169A, FAM171B, FAM204A, FAM221A, FAM227B, FAM228B, FAM241A, FAM3C, FAM50B, FAM76A, FANCC, FAP, FARS2, FAS, FAT1, FAT3, FBLN1, FBLN2, FBLN5, FBXL13, FBXO11, FBXO15, FBXO32, FBXO34, FBXW11, FBXW7, FCRLA, FCRLB, FEM1C, FER, FER1L5, FER1L6, FERMT1, FEZ1, FEZ2, FGD3, FGD4, FGF2, FGFBP1, FGGY, FHL2, FHOD3, FIG4, FIGN, FIGNL1, FJX1, FKBP5, FMN1, FMO2, FMO4, FNDC3A, FNDC3B, FOLR1, FOXN2, FOXN3, FOXO3B, FPR1, FRA10AC1, FREM2, FRMD4B, FRMD5, FRS2, FSIP1, FST, FSTL1, FTSJ1, FUT8, FYB1, GAB1, GAB2, GALM, GALNT11, GALNT15, GALNT5, GALNT7, GAS2, GASK1B, GATAD1, GBP3, GBP6, GCLC, GCLM, GCNT3, GCNT4, GDAP1, GFOD1, GINS1, GJA1, GJC3, GLDN, GLI3, GLIPR1L2, GLIS3, GLP2R, GLRB, GLRX2, GLS, GMDS, GNAI1, GNGT1, GNPAT, GOLGA5, GOPC, GORASP2, GPAT3, GPC3, GPD2, GPHN, GPM6A, GPNMB, GPR39, GPR85, GPR87, GPRC5A, GRAMD1C, GRAMD2B, GRB14, GREB1L, GRHL3, GRIA1, GRIK2, GRK7, GRM5, GSK3B, GSTP1, GTF2F2, GTF2I, GTF3C6, HACD2, HAPSTR1, HDAC9, HDGFL3, HEATR5A, HECW1, HECW2, HEG1, HEMK2, HEPHL1, HERC3, HERC4, HERC6, HIBADH, HINT3, HK1, HKDC1, HMCN1, HMGCLL1, HMGCR, HMGCS1, HNF4G, HNMT, HNRNPH3, HPSE, HRG, HRH1, HS2ST1, HSD17B12, HSD17B2, HSPB3, HTR1D, HTR7, HYAL4, IFI16, IFI44, IFIH1, IFIT2, IFIT3, IFNAR2, IGBP1, IGF1R, IGF2BP1, IGF2BP2, IGFBP3, IGFBP7, IL18R1, IL1R2, IL1RAP, IL20RA, IL22RA2, IL24, IL31RA, IL36G, IL36R, IL36RN, IL7R, ILDR1, IMPACT, INCENP, INHBA, INKA2, INPP4A, INPP4B, INTS12, IPMK, IPO7, IQCJ-SCHIP1, IQGAP2, IRAK1BP1, IRF1, IRF6, ISL1, ITGA1, ITGA4, ITGA9, ITGAM, ITGB6, ITGB8, ITGBL1, ITPKB, ITPR1, JAG1, JARID2, JMJD1C, JPH2, KAT14, KAT6A, KATNBL1, KBTBD6, KBTBD7, KCNAB1, KCNE3, KCNJ15, KCNMA1, KCNMB4, KCNS3, KDM1A, KDM3A, KDM6A, KIAA0319L, KIAA0825, KIAA1549L, KIAA1958, KIF11, KIF13A, KIF18A, KIF18B, KIF20B, KIF27, KIF6, KIFC3, KLF15, KLF4, KLF5, KLHDC10, KLHL1, KLHL13, KLHL20, KLHL24, KLHL29, KLHL6, KMO, KMT2C, KPLCE, KRABD3, KRABD4, KRAS, KRCC1, KRR1, KRT10, KRT13, KRT16, KRT32, KRT38, KRT7, KRT81, KRT86, KTN1, KYNU, L3MBTL1, LACC1, LACTB, LAMA1, LAMA2, LAMA3, LAMA4, LAMB2, LAMB4, LAMC2, LAMP3, LANCL2, LAS1L, LAYN, LCA5, LCE1B, LCE1F, LCE3A, LEKR1, LGALS3, LGR5, LHFPL2, LHFPL6, LHX8, LIMK1, LIPA, LIPC, LIPG, LITAF, LMO7, LNPK, LPAR1, LPAR3, LPCAT2, LPP, LRMDA, LRP1B, LRRC1, LRRC27, LRRC28, LRRC49, LRRC58, LRRC69, LRRFIP2, LRRK2, LSM6, LSR, LTBP1, LTBP2, LUZP2, LY6D, LYLDT1, LYPD6B, LYPLA1, LYST, LZTFL1, MAB21L3, MACC1, MACROD2, MAGI3, MAGOHB, MAL2, MAML2, MAMLD1, MAN1A2, MANBA, MAP1LC3B2, MAP2, MAP3K10, MAP4K3, MAP4K5, MAPK10, MAPK6, MAPK9, MARCKS, MARK1, MARK3, MAST4, MBD2, MBNL1, MBOAT2, MCC, MCF2L2, MCPH1, MCU, MDM4, ME1, ME3, MECOM, MED12L, MED4, MED6, MEF2A, MELK, MEST, MET, METAP1, METTL17, METTL8, MFAP5, MGLL, MIA2, MICALL1, MICOS10, MID1, MIGA1, MIMS1, MIPOL1, MKLN1, MMAA, MME, MMP1, MMP10, MMP13, MMP3, MMUT, MN1, MOK, MPHOSPH6, MR1, MRAS, MRPL1, MRPL19, MRPL30, MRPL33, MRPL48, MRPL50, MRPS14, MRPS15, MRPS22, MRPS24, MRPS27, MSH2, MSH6, MSI2, MSN, MT1X, MTAP, MTCL1, MTERF1, MTFR1, MTM1, MTMR1, MTPN, MTRF1, MTUS1, MTUS2, MUC16, MUC3A, MYBL1, MYEOV, MYH16, MYLK, MYO16, MYO1B, MYO1E, MYO3B, MYO7B, MYOF, MYPN, MZT1, NAA35, NAALADL2, NAB1, NABP1, NALCN, NAMPT, NANOS1, NAPB, NAV2, NAV3, NCALD, NCEH1, NCF2, NCK1, NCK2, NCOA3, NCR3LG1, NDC80, NDFIP2, NDRG1, NDUFAF6, NDUFS2, NDUFS4, NDUFS6, NDUFV2, NEBL, NECTIN3, NEDD4, NEDD9, NEIL3, NEK1, NEK5, NEK7, NEO1, NET1, NEURL1, NEURL3, NFAT5, NFATC2, NFATC3, NFKB1, NGDN, NGEF, NHS, NIPAL2, NIPBL, NIPSNAP2, NLN, NMD3, NME7, NMNAT2, NNMT, NOD2, NOX5, NPAS3, NPBWR1, NPFFR1, NPHP1, NR2F1, NR3C1, NR3C2, NR5A2, NRBF2, NRCAM, NRDC, NRG1, NRG4, NRIP1, NRSN2, NRXN2, NSFL1C, NSMCE2, NSMCE4A, NT5C2, NTN1, NTNG1, NTRK2, NUBPL, NUCKS1, NUDT19, NUFIP2, NUP62CL, NWD1, NYNRIN, OBSCN, OCIAD1, OCIAD2, OGFRL1, OLA1, OPN3, OSBP2, OSBPL5, OSMR, OSTF1, OTOGL, OXR1, P3H2, PABPC1, PABPC4L, PAFAH1B1, PAK2, PALLD, PAMR1, PANK3, PAPOLG, PAPPA2, PAPSS1, PAPSS2, PARP14, PARP15, PAWR, PAX8, PBX1, PCBP3, PCDH9, PCDHB15, PCDHGB2, PCDHGB7, PCED1B, PCLO, PCMTD1, PCNX2, PCP4L1, PCSK5, PDCD1LG2, PDCD4, PDE11A, PDE6A, PDE7A, PDGFC, PDK1, PDP1, PDS5B, PDZD2, PDZK1, PDZRN3, PEX5L, PFN2, PHACTR2, PHEX, PHF24, PHGDH, PHIP, PHKG1, PHLDA1, PHLDB2, PHTF2, PIBF1, PIEZO2, PIGN, PIGP, PIGR, PIK3C2G, PIK3C3, PIK3CB, PIK3CG, PIR, PIWIL2, PKD1L1, PKHD1L1, PKIG, PKN2, PLA2G4C, PLA2G4E, PLAC1, PLAT, PLAU, PLB1, PLCE1, PLCG2, PLCH1, PLD1, PLEKHA5, PLEKHA6, PLEKHA7, PLEKHH2, PLEKHM3, PLOD2, PLRG1, PLSCR4, PLXDC2, PMAIP1, POLD3, POLI, POLQ, POLR3A, POMK, PON3, POPDC2, POU2AF1, POU2F1, PPARG, PPFIBP1, PPM1H, PPM1L, PPP1R12B, PPP1R1C, PPP1R36, PPP1R3C, PPP2R2B, PPP2R3A, PPP3CA, PPP4R1, PPP4R3A, PPT1, PPTC7, PRAG1, PRDM1, PRDM11, PRDM2, PRIM1, PRIM2, PRKAG2, PRKCA, PRKCH, PRKCI, PRKCZ, PRKG1, PRKN, PRMT2, PRNP, PROCR, PROM2, PROS1, PROSER1, PRPS2, PRR11, PRSS12, PSD3, PSD4, PSMB5, PSMD14, PSMG1, PTBP3, PTCHD4, PTGER2, PTGFRN, PTGIS, PTGR1, PTHLH, PTP4A1, PTPN1, PTPN13, PTPN14, PTPN4, PTPRB, PTPRM, PTPRN2, PTPRQ, PTPRR, PTPRZ1, PUS10, PXDNL, PXYLP1, QKI, QRSL1, QTMAN, R3HCC1L, RAB10, RAB18, RAB21, RAB27B, RAB31, RAB38, RAB3GAP1, RAB3GAP2, RAB3IP, RAB6A, RAB7A, RAB7B, RABEP1, RABGAP1L, RABL2A, RACGAP1, RAD51B, RAD52, RADX, RAG1, RALBP1, RALGPS2, RAP1A, RAP1GDS1, RAP2B, RAPGEF4, RASAL2, RASEF, RASGEF1B, RASGRF1, RASSF10, RASSF6, RASSF9, RB1, RB1CC1, RBAK, RBBP8, RBCK1, RBFA, RBKS, RBL2, RBM24, RBM26, RBM43, RCAN1, RCBTB2, RCSD1, RDH12, RDH16, REPS2, RERE, RETREG1, RFC3, RFX7, RGS20, RGS3, RGS4, RHBDL2, RHOBTB3, RHPN2, RIC1, RIC3, RIMS2, RIN2, RIN3, RND3, RNF111, RNF128, RNF144B, RNF19A, RNGTT, RNLS, ROBO1, ROR2, RP1, RP1L1, RPAP2, RPL37, RPL39L, RPN1, RPP30, RPRM, RPS6KA5, RRAS2, RSPRY1, RSRC1, RTN4, RTP4, RUBCN, RUBCNL, RUNDC3B, RUNX1, RUNX2, RYR3, S100A12, SACK1A, SACK1B, SAMD13, SAMD9, SAMD9L, SAXO2, SBF2, SC5D, SCARA3, SCARB2, SCD5, SCEL, SCFD2, SCGB2B2, SCIN, SCN2A, SCYL3, SDC1, SDHAF3, SDK1, SDR42E1, SEC14L1, SEC23A, SEC23B, SEC63, SELENOP, SELL, SEM1, SEMA3A, SEMA3C, SEMA3D, SEMA3E, SEMA4B, SEMA5A, SEMA5B, SEMA6D, SENP7, SERINC3, SERINC5, SERPINA5, SERPINB13, SERPINB4, SERPINB6, SERPINB7, SERTAD2, SESTD1, SFR1, SFT2D2, SGCE, SH3RF1, SH3RF2, SH3TC2, SHANK2, SHC3, SHLD1, SHOC1, SHROOM3, SHTN1, SIDT1, SIKE1, SIL1, SIN3B, SIPA1L1, SIRPB1, SKAP2, SKIL, SLAMF7, SLC10A6, SLC12A8, SLC15A2, SLC16A12, SLC16A7, SLC1A3, SLC20A2, SLC22A15, SLC24A3, SLC25A13, SLC25A21, SLC25A37, SLC27A2, SLC28A1, SLC28A3, SLC2A10, SLC2A12, SLC35D4, SLC35F3, SLC35G2, SLC39A10, SLC39A11, SLC39A8, SLC41A3, SLC44A5, SLC4A10, SLC4A7, SLC6A2, SLC7A11, SLC7A7, SLC8A1, SLC9A2, SLC9A7, SLC9A9, SLFN12L, SLIT3, SLITRK6, SLX4IP, SMARCA2, SMIM13, SMURF1, SMYD3, SNAP47, SNCAIP, SNPH, SNRK, SNRPB2, SNX13, SNX4, SNX6, SORBS2, SORCS2, SOX6, SP140L, SPAG16, SPATA17, SPATS2L, SPIDR, SPIN1, SPINDOC, SPOCD1, SPOCK1, SPOCK3, SPRR3, SPRY1, SPTLC1, SPTLC3, SRD5A3, SRGAP1, SRI, SRPK1, SRSF5, SSBP2, SSR1, SSR3, SSUH2, ST3GAL3, ST6GAL1, ST7, ST8SIA1, ST8SIA4, STAG1, STARD13, STAT4, STAU2, STEAP1, STEAP1B, STEAP2, STEAP4, STIM1, STK17A, STK3, STK31, STK4, STN1, STPG4, STRIP1, STS, STX8, SUCO, SUGCT, SUN3, SUPT3H, SUSD1, SUSD4, SV2B, SVEP1, SVIL, SWAP70, SWT1, SYNE2, SYNPO2, SYT1, SYT12, SYT13, SYT14, SYT16, SYTL3, TAB3, TACC2, TACSTD2, TAF1B, TAF4B, TANC1, TANC2, TANGO6, TANK, TAS2R38, TBC1D31, TBC1D32, TBC1D5, TBC1D8, TBCB, TBL1XR1, TBX19, TBX4, TCIM, TCP11L2, TDRP, TEC, TENM2, TERF2, TES, TET2, TET3, TEX9, TFG, TGFA, TGFB2, TGFBI, TGIF1, THBD, THBS2, THEM4, THRB, THSD4, TICRR, TIMCC, TLE1, TLK1, TLL1, TLN2, TLR1, TLR3, TLR6, TM4SF1, TMC1, TMCC1, TMCC3, TMEM123, TMEM131, TMEM138, TMEM14B, TMEM156, TMEM17, TMEM170B, TMEM182, TMEM230, TMEM267, TMEM39A, TMEM41B, TMEM45B, TMEM52B, TMEM62, TMEM67, TMEM87B, TMPRSS7, TMSB4X, TMT1A, TMTC1, TMTC3, TNFRSF10B, TNFSF10, TNFSF12, TNFSF15, TNPO1, TNRC6A, TNS3, TOX, TP53BP2, TP53RK, TP63, TPD52L1, TPPP, TPRG1, TPST1, TPX2, TRAF4, TREM1, TRERF1, TRIM16, TRIM2, TRIM24, TRIM25, TRIM33, TRIM38, TRIM44, TRIM55, TRIM68, TRIO, TRIP4, TRPS1, TSC22D2, TSHZ1, TSHZ2, TSHZ3, TSKS, TSLP, TSNARE1, TSPAN19, TSPAN2, TSPAN5, TSPAN7, TTBK2, TTC28, TTC33, TTC6, TTC9, TTLL4, TUBB6, TULP4, TUT4, TUT7, TXLNB, TXNDC16, TXNL4A, TXNRD1, TYW2, UAP1, UBE2D2, UBE2H, UBXN4, UFM1, UGCG, UGT8, ULK4, UMAD1, UNC13B, URB2, USF1, USP11, USP31, USP43, USP47, USP48, USP9X, UTP23, UTRN, VAC14, VAMP4, VANGL1, VAV3, VBP1, VEGFC, VEPH1, VGLL3, VIT, VMP1, VNN1, VOPP1, VPREB3, VPS13D, VPS37C, VPS4B, VPS50, VPS54, VSNL1, VTCN1, VWA3B, VWA8, WBP1L, WDPCP, WDR27, WEE1, WNT16, WNT7A, WWOX, WWTR1, XAF1, XDH, XKR9, XPR1, XRN2, XRRA1, XXYLT1, YIPF4, YWHAZ, ZBED11, ZBED2, ZBTB43, ZBTB5, ZCWPW2, ZDHHC13, ZEB2, ZER1, ZFAND5, ZFHX3, ZFP1, ZFP2, ZFP3, ZFP30, ZFP36L1, ZFP37, ZFP62, ZFP64, ZFP90, ZFYVE26, ZHX2, ZKSCAN4, ZKSCAN5, ZMIZ2, ZMYM1, ZNF101, ZNF107, ZNF112, ZNF117, ZNF12, ZNF124, ZNF138, ZNF14, ZNF146, ZNF148, ZNF16, ZNF160, ZNF180, ZNF189, ZNF195, ZNF211, ZNF212, ZNF217, ZNF224, ZNF225, ZNF226, ZNF227, ZNF23, ZNF233, ZNF235, ZNF239, ZNF250, ZNF254, ZNF263, ZNF267, ZNF273, ZNF281, ZNF284, ZNF287, ZNF3, ZNF300, ZNF317, ZNF322, ZNF324B, ZNF333, ZNF334, ZNF33A, ZNF33B, ZNF341, ZNF354B, ZNF365, ZNF37A, ZNF391, ZNF397, ZNF398, ZNF431, ZNF433, ZNF44, ZNF443, ZNF445, ZNF45, ZNF460, ZNF473, ZNF484, ZNF485, ZNF487, ZNF488, ZNF491, ZNF510, ZNF512, ZNF514, ZNF518A, ZNF525, ZNF527, ZNF528, ZNF532, ZNF548, ZNF555, ZNF558, ZNF562, ZNF563, ZNF564, ZNF565, ZNF57, ZNF572, ZNF573, ZNF586, ZNF587B, ZNF596, ZNF599, ZNF600, ZNF605, ZNF608, ZNF624, ZNF627, ZNF638, ZNF658, ZNF678, ZNF680, ZNF691, ZNF7, ZNF704, ZNF710, ZNF714, ZNF726, ZNF736, ZNF74, ZNF749, ZNF75A, ZNF75D, ZNF782, ZNF783, ZNF789, ZNF791, ZNF792, ZNF799, ZNF81, ZNF823, ZNF827, ZNF846, ZNF92, ZNRF1, ZP3, ZSCAN12, ZSCAN26, ZSCAN29, ZSCAN30, ZSCAN31, ZSCAN32, ZSWIM5, ZSWIM6, ZZEF1

Column: media-5.xlsx-EMT_genes-Supplementary_Table_4_Gene_sets_of_EMT-_IFNA-_IFNG-_inflammatory-response_and_myeloid-attracting_chemokines_cytokines
Genes (200): ABI3BP, ACTA2, ADAM12, ANPEP, APLP1, AREG, BASP1, BDNF, BGN, BMP1, CADM1, CALD1, CALU, CAP2, CAPG, CCN1, CCN2, CD44, CD59, CDH11, CDH2, CDH6, COL11A1, COL12A1, COL16A1, COL1A1, COL1A2, COL3A1, COL4A1, COL4A2, COL5A1, COL5A2, COL5A3, COL6A2, COL6A3, COL7A1, COL8A2, COLGALT1, COMP, COPA, CRLF1, CTHRC1, CXCL1, CXCL12, CXCL6, CXCL8, DAB2, DCN, DKK1, DPYSL3, DST, ECM1, ECM2, EDIL3, EFEMP2, ELN, EMP3, ENO2, FAP, FAS, FBLN1, FBLN2, FBLN5, FBN1, FBN2, FERMT2, FGF2, FLNA, FMOD, FN1, FOXC2, FSTL1, FSTL3, FUCA1, FZD8, GADD45A, GADD45B, GAS1, GEM, GJA1, GLIPR1, GPC1, GPX7, GREM1, HTRA1, ID2, IGFBP2, IGFBP3, IGFBP4, IL15, IL32, IL6, INHBA, ITGA2, ITGA5, ITGAV, ITGB1, ITGB3, ITGB5, JUN, LAMA1, LAMA2, LAMA3, LAMC1, LAMC2, LGALS1, LOX, LOXL1, LOXL2, LRP1, LRRC15, LUM, MAGEE1, MATN2, MATN3, MCM7, MEST, MFAP5, MGP, MMP1, MMP14, MMP2, MMP3, MSX1, MXRA5, MYL9, MYLK, NID2, NNMT, NOTCH2, NT5E, NTM, OXTR, P3H1, PCOLCE, PCOLCE2, PDGFRB, PDLIM4, PFN2, PLAUR, PLOD1, PLOD2, PLOD3, PMEPA1, PMP22, POSTN, PPIB, PRRX1, PRSS2, PTHLH, PTX3, PVR, QSOX1, RGS4, RHOB, SAT1, SCG2, SDC1, SDC4, SERPINE1, SERPINE2, SERPINH1, SFRP1, SFRP4, SGCB, SGCD, SGCG, SLC6A8, SLIT2, SLIT3, SNAI2, SNTB1, SPARC, SPOCK1, SPP1, TAGLN, TFPI2, TGFB1, TGFBI, TGFBR3, TGM2, THBS1, THBS2, THY1, TIMP1, TIMP3, TNC, TNFAIP3, TNFRSF11B, TNFRSF12A, TPM1, TPM2, TPM4, VCAM1, VCAN, VEGFA, VEGFC, VIM, WIPF1, WNT5A

Column: media-5.xlsx-Immune_response_genes-Supplementary_Table_4B_Gene_sets_of_the_IFNA-_IFNG-_and_inflammatory-response_Hallmark_pathways_497_genes
Genes (97): ADAR, B2M, BATF2, BST2, C1S, CASP1, CASP8, CCRL2, CD47, CD74, CMPK2, CMTR1, CNP, CSF1, CXCL10, CXCL11, DDX60, DHX58, EIF2AK2, ELF1, EPSTI1, GBP2, GBP4, GMPR, HELZ2, HERC6, HLA-C, IFI27, IFI30, IFI35, IFI44, IFI44L, IFIH1, IFIT2, IFIT3, IFITM1, IFITM2, IFITM3, IL15, IL4R, IL7, IRF1, IRF2, IRF7, IRF9, ISG15, ISG20, LAMP3, LAP3, LGALS3BP, LPAR6, LY6E, MOV10, MVB12A, MX1, NCOA7, NMI, NUB1, OAS1, OASL, OGFR, PARP12, PARP14, PARP9, PLSCR1, PNPT1, PROCR, PSMA3, PSMB8, PSMB9, PSME1, PSME2, RIPK2, RNF31, RSAD2, RTP4, SAMD9, SAMD9L, SELL, SLC25A28, SP110, STAT2, TAP1, TDRD7, TENT5A, TMEM140, TRAFD1, TRIM14, TRIM21, TRIM25, TRIM26, TRIM5, TXNIP, UBA7, UBE2L6, USP18, WARS1

Column: media-5.xlsx-Immune_response_genes-Unnamed_1
Genes (200): ADAR, APOL6, ARID5B, ARL4A, AUTS2, B2M, BANK1, BATF2, BPGM, BST2, BTG1, C1R, C1S, CASP1, CASP3, CASP4, CASP7, CASP8, CCL2, CCL5, CCL7, CD274, CD38, CD40, CD69, CD74, CD86, CDKN1A, CFB, CFH, CIITA, CMKLR1, CMPK2, CMTR1, CSF2RB, CXCL10, CXCL11, CXCL9, DDX60, DHX58, EIF2AK2, EIF4E3, EPSTI1, FAS, FCGR1A, FGL2, FPR1, GBP4, GBP6, GCH1, GPR18, GZMA, HELZ2, HERC6, HIF1A, HLA-A, HLA-B, HLA-DMA, HLA-DQA1, HLA-DRB1, HLA-G, ICAM1, IDO1, IFI27, IFI30, IFI35, IFI44, IFI44L, IFIH1, IFIT1, IFIT2, IFIT3, IFITM2, IFITM3, IFNAR2, IL10RA, IL15, IL15RA, IL18BP, IL2RB, IL4R, IL6, IL7, IRF1, IRF2, IRF4, IRF5, IRF7, IRF8, IRF9, ISG15, ISG20, ISOC1, ITGB7, JAK2, KLRK1, LAP3, LATS2, LCP2, LGALS3BP, LY6E, LYSMD2, MARCHF1, MT2A, MTHFD2, MVP, MX1, MX2, MYD88, NAMPT, NCOA3, NFKB1, NFKBIA, NLRC5, NMI, NOD1, NUP93, OAS2, OAS3, OASL, OGFR, P2RY14, PARP12, PARP14, PDE4B, PELI1, PFKP, PIM1, PLA2G4A, PLSCR1, PML, PNP, PNPT1, PSMA2, PSMA3, PSMB10, PSMB2, PSMB8, PSMB9, PSME1, PSME2, PTGS2, PTPN1, PTPN2, PTPN6, RAPGEF6, RBCK1, RIGI, RIPK1, RIPK2, RNF213, RNF31, RSAD2, RTP4, SAMD9L, SAMHD1, SECTM1, SELP, SERPING1, SLAMF7, SLC25A28, SOCS1, SOCS3, SOD2, SP110, SPPL2A, SRI, SSPN, ST3GAL5, ST8SIA4, STAT1, STAT2, STAT3, STAT4, TAP1, TAPBP, TDRD7, TMT1B, TNFAIP2, TNFAIP3, TNFAIP6, TNFSF10, TOR1B, TRAFD1, TRIM14, TRIM21, TRIM25, TRIM26, TXNIP, UBE2L6, UPP1, USP18, VAMP5, VAMP8, VCAM1, WARS1, XAF1, XCL1, ZBP1, ZNFX1

Column: media-5.xlsx-Immune_response_genes-Unnamed_2
Genes (200): ABCA1, ABI1, ACVR1B, ACVR2A, ADGRE1, ADM, ADORA2B, ADRM1, AHR, APLNR, AQP9, ATP2A2, ATP2B1, ATP2C1, AXL, BDKRB1, BEST1, BST2, BTG2, C3AR1, C5AR1, CALCRL, CCL17, CCL2, CCL20, CCL22, CCL24, CCL5, CCL7, CCR7, CCRL2, CD14, CD40, CD48, CD55, CD69, CD70, CD82, CDKN1A, CHST2, CLEC5A, CMKLR1, CSF1, CSF3, CSF3R, CX3CL1, CXCL10, CXCL11, CXCL6, CXCL8, CXCL9, CXCR6, CYBB, DCBLD2, EBI3, EDN1, EIF2AK2, EMP3, EREG, F3, FFAR2, FPR1, FZD5, GABBR1, GCH1, GNA15, GNAI3, GP1BA, GPC3, GPR132, GPR183, HAS2, HBEGF, HIF1A, HPN, HRH1, ICAM1, ICAM4, ICOSLG, IFITM1, IFNAR1, IFNGR2, IL10, IL10RA, IL12B, IL15, IL15RA, IL18, IL18R1, IL18RAP, IL1A, IL1B, IL1R1, IL2RB, IL4R, IL6, IL7R, INHBA, IRAK2, IRF1, IRF7, ITGA5, ITGB3, ITGB8, KCNA3, KCNJ2, KCNMB2, KIF1B, KLF6, LAMP3, LCK, LCP2, LDLR, LIF, LPAR1, LTA, LY6E, LYN, MARCO, MEFV, MEP1A, MET, MMP14, MSR1, MXD1, MYC, NAMPT, NDP, NFKB1, NFKBIA, NLRP3, NMI, NMUR1, NOD2, NPFFR2, OLR1, OPRK1, OSM, OSMR, P2RX4, P2RX7, P2RY2, PCDH7, PDE4B, PDPN, PIK3R5, PLAUR, PROK2, PSEN1, PTAFR, PTGER2, PTGER4, PTGIR, PTPRE, PVR, RAF1, RASGRP1, RELA, RGS1, RGS16, RHOG, RIPK2, RNF144B, ROS1, RTP4, SCARF1, SCN1B, SELE, SELENOS, SELL, SEMA4D, SERPINE1, SGMS2, SLAMF1, SLC11A2, SLC1A2, SLC28A2, SLC31A1, SLC31A2, SLC4A4, SLC7A1, SLC7A2, SPHK1, SRI, STAB1, TACR1, TACR3, TAPBP, TIMP1, TLR1, TLR2, TLR3, TNFAIP6, TNFRSF1B, TNFRSF9, TNFSF10, TNFSF15, TNFSF9, TPBG, VIP

Column: media-6.xlsx-EMT_genes-Unnamed_1
Genes (46): ABI3BP, ACTA2, ADAM12, ANPEP, BASP1, BDNF, CALD1, CAP2, COL4A2, COL5A2, CXCL1, CXCL6, CXCL8, DAB2, DKK1, DST, ECM2, FAP, FAS, FBLN1, FBLN2, FGF2, FSTL1, IGFBP3, INHBA, LAMA1, LAMA2, LAMA3, LAMC1, LAMC2, MEST, MFAP5, MMP1, MMP3, MYLK, NNMT, PFN2, PLOD2, PTHLH, SAT1, SLIT3, SPOCK1, TGFBI, THBS2, TNFAIP3, VEGFC

Column: media-6.xlsx-Immune-response_genes-Unnamed_1
Genes (80): ADORA2B, AHR, ARID5B, ARL4A, ATP2B1, ATP2C1, AUTS2, BANK1, CALCRL, CASP4, CCL2, CCL20, CD55, CD86, CXCL10, CXCL11, CXCL6, CXCL8, DCBLD2, ELF1, EPSTI1, F3, FAS, FPR1, GABBR1, GBP2, GBP6, GPC3, HRH1, IFI44, IFI44L, IFIH1, IFIT1, IFIT2, IFIT3, IFNAR2, IL18R1, IL1A, IL1B, IL1R1, IL7R, INHBA, IRF1, IRF2, ITGB8, KLF6, LAMP3, LPAR1, MET, MYC, NCOA3, NFKB1, NOD2, OLR1, OSMR, PLSCR1, PROCR, PTGER2, PTPN1, RBCK1, RNF144B, ROS1, RTP4, SAMD9, SAMD9L, SELL, SGMS2, SLAMF7, SLC25A28, SRI, SSPN, ST8SIA4, STAT4, TLR1, TNFAIP3, TNFSF10, TNFSF15, TRIM25, XAF1, ZNFX1

Column: media-7.xlsx-Immune-response_genes_A-196-Supplementary_Table_6B_Immune-response_IFNA_G-_and_inflammatory-response_Hallmark_pathway_genes_affected_by_A-196_treatment
Genes (52): ADORA2B, AHR, ARID5B, ARL4A, ATP2B1, ATP2C1, AUTS2, CALCRL, CASP4, CCL2, CD55, CXCL6, CXCL8, DCBLD2, ELF1, FAS, GABBR1, GBP2, GPC3, IFI44L, IFIH1, IFIT1, IFIT3, IL18R1, IL1A, IL1B, IL7R, INHBA, ITGB8, KLF6, LAMP3, LPAR1, MET, MYC, NCOA3, NOD2, OSMR, PLSCR1, PTGER2, PTPN1, RNF144B, ROS1, RTP4, SAMD9, SAMD9L, SSPN, STAT4, TNFAIP3, TNFSF10, TNFSF15, TRIM25, ZNFX1

Column: media-8.xlsx-Immune-response_genes-Supplementary_Table_7B_Immune-response_IFNA_G-_and_inflammatory-response_Hallmark_pathway_genes
Genes (162): ADAR, ADORA2B, AHR, APOL6, ARID5B, ARL4A, ATP2A2, ATP2B1, ATP2C1, AUTS2, AXL, B2M, BDKRB1, BTG2, C1R, C1S, CALCRL, CASP1, CASP4, CASP7, CCL2, CD274, CD40, CD47, CD55, CD74, CD82, CDKN1A, CFB, CFH, CNP, CSF1, CXCL6, CXCL8, DCBLD2, DDX60, EDN1, EIF4E3, ELF1, EMP3, EREG, FAS, FZD5, GABBR1, GBP2, GBP4, GNA15, GNAI3, GPC3, HAS2, HBEGF, HIF1A, HLA-A, HLA-B, HLA-C, ICAM1, IFI27, IFI44L, IFIH1, IFIT1, IFIT3, IFITM3, IFNGR2, IL15, IL18, IL18R1, IL1A, IL1B, IL4R, IL6, IL7R, INHBA, IRAK2, IRF5, ISOC1, ITGA5, ITGB8, KIF1B, KLF6, LAMP3, LDLR, LIF, LPAR1, LY6E, LYN, MET, MT2A, MTHFD2, MVP, MX1, MYC, NCOA3, NCOA7, NFKBIA, NMI, NOD1, NOD2, NUB1, OSMR, P2RX4, P2RY2, PARP9, PCDH7, PDPN, PELI1, PFKP, PIM1, PLAUR, PLSCR1, PML, PSEN1, PSMB10, PSMB8, PSMB9, PSME1, PSME2, PTGER2, PTGER4, PTGS2, PTPN1, PTPRE, RAF1, RELA, RIPK1, RIPK2, RNF144B, ROS1, RTP4, SAMD9, SAMD9L, SECTM1, SERPING1, SLC11A2, SLC31A1, SLC31A2, SLC7A2, SOCS3, SOD2, SSPN, STAT3, STAT4, TAP1, TAPBP, TENT5A, TIMP1, TLR3, TMEM140, TNFAIP2, TNFAIP3, TNFRSF9, TNFSF10, TNFSF15, TPBG, TRAFD1, TRIM21, TRIM25, TRIM5, TXNIP, UBE2L6, UPP1, USP18, ZNFX1
